Gene lists read by software from the paper's tables and supplementary files (Rummagene). Names were converted to human gene symbols, whatever the organism studied; row order is not kept.

Genes (9): CHRM1, JUND, LILRA6, LRRC37A2, NBPF1, NRXN2, OR52A1, OR52D1, SOWAHC
Column: IMT2-4-e70013-s002.xlsx-Table_S6-Table_S6_Newly_identified_genes_with_gene_symbol_in_the_two_T2T_genomes

Genes (9): CHRM1, FREM3, HRNR, JUND, LILRA6, LRRC37A2, MYO15A, OR52A1, OR52D1
Column: IMT2-4-e70013-s002.xlsx-Table_S6-Unnamed_1

Genes (154): ABHD2, ADAMTS16, ADAMTSL1, ALDH8A1, AMPD2, ANHX, ANKRD1, ARC, ARID5B, ATP2A1, ATRNL1, B3GAT1, BACH1, BAIAP2, BMPR1B, CDC42EP4, CDKN3, CDO1, CHODL, CHRDL2, CHSY3, COL15A1, COL8A2, CPM, CR1, CSF1, CSRNP3, CSRP3, CYFIP1, EEPD1, EID2, EMILIN3, ENHO, EVA1C, FA2H, FAM180B, FBLIM1, FGFR4, FOSL1, FRRS1, FSBP, FUT1, GADD45A, GBP6, GPRC5A, GRID2IP, HAS1, HBEGF, HGFAC, HOXD3, HSPA1L, ICAM1, IFNW1, IGFBP5, IL18, IQCC, IQCK, ITGA5, ITIH1, ITPKC, KCNQ5, KCNT1, LONRF3, LRRC32, MAFF, MAP3K14, MAP3K8, MCU, MKNK2, MMP15, MMP16, MMP19, MMP25, MR1, MTMR7, MTX3, NAP1L2, NFKB2, NOM1, NPNT, NRIP3, NXPH2, OGFRL1, OLFML2B, OPRD1, OSGIN1, PADI6, PAK1, PALLD, PARP1, PBX3, PCSK1N, PDPN, PEX11A, PGAP3, PKHD1, PLAU, PLCXD2, PPM1B, PPP1R14C, PPP1R18, PPP1R9A, PRG4, PRKG1, PRRT1, PRSS35, PRSS36, PRSS57, RASL11A, RCAN1, RELB, RGS14, RNF128, RUNX1, RUNX1T1, RXRG, SEC14L1, SIVA1, SKIDA1, SLC11A1, SLC19A2, SLC25A1, SLC25A33, SMIM3, SMIM8, SOD2, SPOCK2, SRXN1, SSC4D, SYCP2L, SYT16, TEP1, THSD7A, TMEM139, TMEM254, TNFRSF1B, TPM1, TPST2, TPT1, TREH, TRIB3, TSHR, TUBB2A, UGT1A6, USH1C, VGLL4, VIPR2, XIRP1, ZFTA, ZNF362, ZNF567, ZNF580, ZNF677, ZSCAN10
Column: IMT2-4-e70013-s002.xlsx-Table_S19-Unnamed_6

Genes (218): ACTN2, ADGRA3, ADGRF5, ALOX12, ANGPTL2, ARHGAP24, ARSD, ASB10, ATP6V1C2, ATP8A2, B2M, BAG3, BCL6, BDH1, BICDL2, BTG1, BTK, C1QB, C1QC, C1QTNF6, C4BPA, CASP1, CCDC117, CCDC167, CD22, CD247, CEBPB, CEP95, CFDP1, CHODL, CHORDC1, CILP2, CIRBP, CKM, CNN1, CNRIP1, CORO7, CPXM1, CREM, CRYAB, CSDE1, CSF1R, CYBA, DCPS, DDX20, DEDD2, DGUOK, DNAJA1, DNAJB4, DNM3, DUSP16, E2F2, EFCAB7, EXOC3L4, F8, FAM110C, FAM180A, FAM78A, FHOD3, FKBP4, FKBP5, FLNC, FLT1, FMNL2, FNDC1, FOLR1, FREM2, GAB2, GADD45B, GATA2, GBP4, GIMAP6, GIMAP8, GRIP2, GSR, HAUS4, HBEGF, HEXIM1, HSP90AA1, HSP90AB1, HSPA1B, HSPA1L, HSPA4, HSPA4L, HSPA6, HSPA8, HSPB1, HSPB8, HSPH1, IER3, IFI30, IGF1, INSR, IRS2, ISLR, ITGB2, JMJD6, KBTBD13, KCNB1, KCNH2, KCNK1, KCP, KERA, KIF1B, KLF2, KYAT1, LAD1, LAMB3, LAPTM5, LILRA5, LMNB1, LRRC4B, LY86, MAFF, MARCKS, MAST4, MAX, MB, MCL1, MCM4, MFAP2, MFNG, MIIP, MKNK2, MMD, MMP25, MPV17, MROH5, MSMO1, MVB12B, MYBPH, MYF6, MYO18B, MYOT, NANOS1, NAPEPLD, NFATC1, NFIL3, NPPC, NPR1, NRAP, NT5C2, OBSCN, OSBPL7, P4HA1, P4HA2, PAPOLA, PDE7A, PDGFD, PDZD9, PHYHD1, PITX2, PLCB2, PLEC, PLEKHB1, PNMT, PPARGC1B, PPFIA3, PPP1R15A, PRDM2, PRKG1, PSMB8, RAB33B, RAP1GAP2, RAPH1, RB1CC1, RBM38, RCN1, RESF1, RNASET2, RYR3, SAMD11, SIMC1, SLC12A9, SLC25A1, SLC37A2, SLC39A7, SLC46A2, SLC4A3, SLC60A2, SPAG16, SPIRE1, SQOR, STC2, STIP1, STYXL2, SYNC, SYNE1, SYNPO2L, TAP1, TAP2, THAP4, TIAM2, TINAGL1, TMEM168, TNK2, TNRC6B, TUBA4A, TULP4, TYMS, TYROBP, UBLCP1, UNC45B, USP28, VAMP5, VGLL2, VGLL4, VWF, WSB1, XIRP1, ZDHHC14, ZDHHC24, ZFAND2A, ZFP36, ZNF106, ZNF414, ZNF677, ZNFX1
Column: IMT2-4-e70013-s002.xlsx-Table_S20-Unnamed_6

Paper: PMC11995179
